Paper: PMC11187218
Source: Rummagene, which extracts columns of genes from supplementary tables. Genes are given as human symbols even where the study used another organism, and not in the table's order.

Column: 41419_2024_6784_MOESM2_ESM.docx-0-Name
Genes (10): IL1R1, ACKR3, IL6, MMP9, CD274, CXCL12, GAPDH, CXCR4, IL1R2, MRC1
